Paper: PMC9310525 (part 2 of 3)
Gene lists read by software from the paper's tables and supplementary files (Rummagene). Names were converted to human gene symbols, whatever the organism studied; row order is not kept.

Column: jciinsight-7-159832-s066.xlsx-cl_8_hillock-Unnamed_0
Caption: Supplemental table 3
Genes (130): ADIRF, AKR1B10, AKR1C1, AKR1C2, AKR1C3, ALDH2, ALDH3A1, ANXA2, AQP3, AQP5, AREG, ARPC2, ATP1B3, ATP5F1A, ATP5F1B, ATP5F1C, ATP5F1D, ATP5F1E, ATP5IF1, ATP5MC1, ATP5MC2, ATP5MC3, ATP5ME, ATP5MF, ATP5MG, ATP5MJ, ATP5MK, ATP5PB, ATP5PD, ATP5PF, ATP5PO, BTG1, CALML3, CALML5, CCL26, CD44, CD81, CD9, CLCA2, CLCA4, CLDN1, CLDN4, CLEC2B, CSRP2, CSTA, CSTB, CTSD, CYP26A1, DAPL1, DST, ELOB, ENO1, FABP5, FAM162A, FGFBP1, FGFR3, FXYD3, GLRX, GLTP, GPX2, GSTP1, HOMER3, HRAS, HSPB1, ID1, IFITM3, ITGA6, ITM2B, JPT1, KRT13, KRT19, KRT23, KRT5, KRT6A, KRT8, LAD1, LGALS7B, LRATD1, LY6D, LYPD3, MAOA, MPZL2, NPPC, NUPR1, PCP4L1, PERP, PHLDA3, PKM, PLAT, PLP2, POSTN, PPP1R14B, PRDX1, PRXL2A, PYCARD, RACK1, RBP1, RTRAF, S100A10, S100A11, S100A16, S100A2, S100A8, S100A9, SCPEP1, SDC1, SELENOH, SELENOW, SEM1, SERPINB13, SERPINB4, SERPINB5, SFN, SH3BGRL3, SLC25A5, SOX4, SPINK5, SPRR3, SYPL1, SYT8, TACSTD2, TM4SF1, TMEM40, TNFRSF18, TRIM29, TRIR, TSPO, TXN, TXNDC17, TXNIP

Column: jciinsight-7-159832-s066.xlsx-cl_9_proliferating_basal-Unnamed_0
Caption: Supplemental table 3
Genes (500): ACAT2, ACTB, AHCY, AKR1B10, ALDH7A1, ALOX15, ALYREF, ANAPC11, ANLN, ANP32B, ANP32E, AP2S1, AQP3, ARHGAP11A, ARHGAP11B, ARL6IP1, ARPC2, ARPC5, ASF1B, ASPM, ATAD2, ATAD5, ATP1B3, ATP5F1A, ATP5F1B, ATP5F1D, ATP5MC1, ATP5MC3, ATP5ME, ATP5MF, ATP5MG, ATP5MJ, ATP5PO, AURKA, AURKB, BANF1, BARD1, BCL7C, BEX3, BIRC5, BOLA3, BRCA1, BRCA2, BRI3BP, BRIP1, BTG3, BUB1, BUB1B, BUB3, C1QBP, C21orf58, CACYBP, CALM2, CALML3, CAPG, CARHSP1, CBX3, CBX5, CCDC18, CCDC34, CCL26, CCNA2, CCNB1, CCNB2, CCND1, CCNE2, CCT5, CD44, CD99, CDC20, CDC25B, CDC6, CDCA2, CDCA3, CDCA4, CDCA5, CDCA7, CDCA7L, CDCA8, CDK1, CDK4, CDKN3, CDT1, CENPA, CENPE, CENPF, CENPH, CENPK, CENPM, CENPN, CENPU, CENPW, CEP152, CEP295, CEP55, CFL1, CHAF1A, CHCHD10, CHEK1, CIP2A, CKAP2, CKAP2L, CKAP5, CKLF, CKS1B, CKS2, CLCA2, CLSPN, CMC2, COMMD4, COMTD1, COX5A, COX7B, COX8A, CPAP, CSE1L, CYC1, CYCS, DBF4, DCTPP1, DCXR, DDX39A, DEK, DEPDC1, DHFR, DIAPH3, DLGAP5, DNAJC9, DNMT1, DSN1, DSP, DTL, DTYMK, DUT, E2F1, E2F7, E2F8, EBP, ECI1, ECT2, EEF1B2, EIF3K, EIF4EBP1, EIF5A, EMC9, EMP2, ENO1, ESCO2, ETFB, EXOSC8, EZH2, FABP5, FAM111A, FAM111B, FANCD2, FANCI, FBLN1, FBXO5, FDPS, FEN1, FGFBP1, FIBP, FIGNL1, FKBP3, FOXM1, FUS, GAPDH, GAS2L3, GEN1, GGCT, GGH, GINS2, GINS4, GLRX5, GMNN, GMPS, GOT1, GPSM2, GPX2, GSTP1, GTSE1, H1-1, H1-10, H1-2, H1-3, H1-4, H1-5, H2AC11, H2AC12, H2AC14, H2AC20, H2AX, H2AZ1, H2AZ2, H2BC9, H3C2, H3C8, H4C3, HADH, HAT1, HELLS, HES1, HES4, HJURP, HMGA1, HMGB1, HMGB2, HMGB3, HMGN1, HMGN2, HMGN5, HMMR, HNRNPA1, HNRNPA2B1, HNRNPA3, HNRNPAB, HNRNPD, HNRNPF, HNRNPH1, HNRNPM, HNRNPR, HP1BP3, HPRT1, HSP90B1, HSPA8, HSPB1, HSPD1, HSPE1, IDH2, IFI27L2, IKBIP, ILF2, IMMT, IMPDH2, ITGAE, ITGB3BP, JPT1, KHDRBS1, KIF11, KIF14, KIF15, KIF18A, KIF20B, KIF22, KIF23, KIF2C, KIF4A, KIFC1, KLK11, KNL1, KNTC1, KPNA2, KPNB1, KRT13, KRT5, KRT6A, KRT8, LBR, LDHB, LGALS1, LIG1, LMNA, LMNB1, LMNB2, LRR1, LSM2, LSM3, LSM4, LSM5, LSM7, MACROH2A1, MAD2L1, MAZ, MCM10, MCM3, MCM4, MCM5, MCM6, MCM7, MDH1, MDK, MELK, MGME1, MIS18A, MIS18BP1, MKI67, MMS22L, MND1, MSH2, MSH6, MT1X, MT2A, MT3, MTHFD1, MXD3, MYBL2, MZT1, MZT2A, MZT2B, NAP1L1, NASP, NCAPD2, NCAPD3, NCAPG, NCAPG2, NCAPH, NDC80, NDUFA12, NDUFAF8, NDUFB11, NDUFS6, NDUFS8, NDUFV1, NEK2, NEURL1B, NFE2L2, NHP2, NME1, NMU, NOP56, NOP58, NPM1, NSD2, NT5DC2, NTS, NUCKS1, NUCLEOLIN, NUDT1, NUDT8, NUF2, NUSAP1, ORC6, PA2G4, PABPC4, PAFAH1B3, PAICS, PARP1, PARPBP, PBK, PCLAF, PCNA, PDCD5, PDIA6, PFN1, PGAM1, PGP, PHF19, PHGDH, PIF1, PKM, PKMYT1, PLK1, PLP2, POC1A, POLD3, POLE3, POLQ, POSTN, PPIA, PPIH, PPM1G, PPP1CA, PPP1R14B, PRC1, PRDX2, PRIM1, PRKDC, PRR11, PSIP1, PSMA4, PSMA7, PSMC3, PSMD14, PSME2, PTGES3, PTMA, PTMS, PTN, PTTG1, PXMP2, RACGAP1, RAD21, RAD51AP1, RAD51C, RALY, RAN, RANBP1, RANGAP1, RBBP7, RBMX, RCCD1, RFC1, RFC2, RFC3, RFC4, RIF1, RMI2, RNASEH2A, RNASEH2B, RNASEH2C, RPA2, RPA3, RRM1, RRM2, RTKN2, S100A10, S100A2, SAC3D1, SASS6, SERPINB13, SERPINB4, SET, SFN, SGO1, SGO2, SIVA1, SKA2, SKA3, SLBP, SLC25A3, SLC25A5, SLC2A4RG, SMC1A, SMC2, SMC3, SMC4, SNRPA, SNRPA1, SNRPB, SNRPD1, SNRPD2, SNRPD3, SNRPF, SNRPG, SPAG5, SPC24, SPC25, SPDL1, SRSF10, SRSF2, SRSF3, SRSF7, SSRP1, STMN1, SUPT16H, SUZ12, TACC3, TAF15, TAGLN2, TCF19, TIMM10, TK1, TKT, TMEM106C, TMEM97, TMPO, TMPRSS11D, TOMM40, TOP2A, TOPBP1, TPGS2, TPI1, TPM3, TPRKB, TPX2, TRA2B, TROAP, TTF2, TTK, TUBA1B, TUBA1C, TUBA4A, TUBB, TUBB4B, TUBG1, TYMS, UBE2C, UBE2S, UBE2T, UHRF1, UNG, UQCC2, UQCRC1, UQCRH, UQCRQ, USP1, VDAC3, VRK1, WDHD1, WDR76, WEE1, XPO1, XRCC2, XRCC5, YBX1, YEATS4, YWHAH, YWHAQ, ZDHHC12, ZWINT

Column: jciinsight-7-159832-s066.xlsx-cl_10_rare-Unnamed_0
Caption: Supplemental table 3
Genes (691): ACSL1, ACSL4, ACTB, ACTG1, ACTN1, ACTR3B, ADGRF1, ADGRF5, ADIPOR2, ADM, AFDN, AFF4, AHNAK2, AKAP7, AKIRIN1, AKR1B1, ALDOA, AMACR, AMPD3, ANK2, ANKRD10, ANKRD12, ANKRD37, ANKRD9, ANXA3, ANXA4, AP2B1, APLP2, APOL1, APOL2, AREG, ARHGAP12, ARHGAP18, ARHGEF28, ARHGEF38, ARID3A, ARL6IP5, ARLN, ARMCX3, ASCL3, ATF4, ATL1, ATL2, ATP10D, ATP1A1, ATP1B1, ATP2A3, ATP5F1B, ATP5F1C, ATP5F1D, ATP5MC3, ATP5PF, ATP6AP2, ATP6V0A4, ATP6V0B, ATP6V0D2, ATP6V1A, ATP6V1B1, ATP6V1C2, ATP6V1D, ATP6V1E1, ATP6V1F, ATP6V1G1, ATP6V1G3, ATP6V1H, ATP7A, AVIL, AZGP1, B2M, B3GNT2, BACE2, BACH1, BAZ2B, BBX, BCL2, BCL2L1, BHLHE40, BIK, BNIP3, BNIP3L, BPIFA2, BRI3, BRWD1, BSG, BSND, BSPRY, BTG2, C11orf16, C12orf75, C1orf115, C1orf122, C1orf21, C9orf78, CACNB3, CALM2, CAMTA1, CAPN2, CARD19, CBR1, CCDC107, CCDC183, CCDC186, CCDC28B, CCDC34, CCDC50, CCDC68, CCND3, CCNDBP1, CCNG2, CCNI, CD24, CD2AP, CD46, CD9, CDA, CDH22, CEL, CENPC, CENPW, CFL1, CFTR, CGNL1, CHAC2, CHCHD10, CHCHD2, CHD6, CHD7, CHST15, CIPC, CITED4, CKB, CLCNKA, CLCNKB, CLDN3, CLN8, CLNK, CMTM8, CNN3, COL21A1, COPRS, CORO7, COX17, COX20, COX5B, COX6A1, COX7A1, COX7A2, COX7B, COX8A, COXFA4L2, CPEB4, CRACR2A, CSPG5, CTSL, CTSS, CTTNBP2, CUTA, CXCR4, CXXC5, CYB5R3, CYCS, DAAM1, DBI, DBN1, DDAH2, DDIT3, DDT, DDX4, DEFB1, DGKI, DHCR7, DHRS7, DHX36, DMRT2, DOCK4, DPY19L2, DSC2, DSG2, DSP, DST, DSTN, DUSP4, DYNC1I2, DYNLRB1, DYNLT3, ECI1, EEIG1, EFHD1, EGLN1, EGLN3, EIF1, EIF1B, EIF2AK1, EMC10, ENC1, ENO1, ENO2, EPB41L4B, EPCAM, EPS8, ERG28, ERLEC1, ERO1A, ERP29, ERRFI1, ESPN, ESRRA, ESRRG, ETS2, FAM114A1, FAM131C, FAM13C, FAM234A, FAM24B, FAM3B, FAM43A, FARP1, FBXO32, FBXO34, FDFT1, FDPS, FKBP5, FNBP1L, FOLR1, FOSL2, FOXI1, FOXI2, FOXP1, FRK, FTH1, FYB2, GABARAPL1, GABRB2, GADD45A, GADD45G, GALK1, GAPDH, GAS6, GBP2, GCLC, GDE1, GHITM, GLUD1, GMPR, GNA11, GNAS, GNB1, GNG11, GNGT1, GOLGA4, GOLM1, GOT1, GPI, GPM6B, GPRC5B, GSE1, GTF2F2, H1-0, H3-3B, HACD3, HAGH, HCCS, HEPACAM2, HERPUD1, HES6, HIGD1A, HILPDA, HIPK2, HLA-A, HLA-B, HLA-C, HLA-E, HLA-F, HMGB3, HMGN1, HNRNPA0, HOMER3, HSD11B2, HSD17B12, HSP90B1, ID3, ID4, IDH2, IDI1, IDS, IFI27, IGF1, IGFBP5, IL6ST, IMPA2, INPPL1, INSIG1, INTS12, IQGAP1, IQGAP2, IRS2, ISCA1, ISG20, ITGA6, ITIH5, ITPR2, ITPRID2, JADE1, JAK1, JUND, KANK2, KAZN, KCNMA1, KCNQ1, KDM3A, KIAA0232, KIF13B, KIF1B, KIF5B, KIFAP3, KIT, KLF10, KLF6, KLHL23, KLHL24, KMT2E, KRT18, KRT7, KRT8, KTN1, LAMA4, LAMB2, LDHA, LGALS1, LGALS3, LGMN, LIMA1, LIMCH1, LLGL2, LONRF1, LPCAT2, LPGAT1, LRRFIP2, LTBP2, MACF1, MACO1, MACROH2A1, MAD2L2, MAF, MAFF, MAL, MAN2A1, MAOA, MAP1B, MAP1LC3A, MAP1LC3B, MAP4, MAP4K4, MARCHF10, MARCKS, MARCKSL1, MCF2L, MCRIP1, MCRIP2, MCUR1, MECP2, MEGF9, METRNL, MFHAS1, MFSD6L, MGAT4A, MGAT5, MGLL, MGST1, MIEN1, MIF, MMP24OS, MOB3B, MORC4, MPC1, MPC2, MPZL1, MRFAP1, MSANTD4, MSI2, MSMO1, MTDH, MTHFD2L, MTSS1, MUC20, MXD1, MXD4, MXI1, MYL6, MYLIP, MYO10, MYO1C, MYO6, N4BP3, NAA35, NAPG, NARF, NAV3, NCALD, NCKAP5, NCOA7, NDRG1, NDUFA5, NDUFA6, NDUFB2, NDUFB9, NDUFS2, NDUFS5, NDUFV2, NEDD4L, NEU1, NEURL1, NGFR, NICOL1, NIPSNAP2, NKTR, NOSIP, NOVA1, NPC2, NPEPPS, NREP, NRIP3, NRP1, NRP2, NRXN3, NT5DC3, NUDT16L1, OPTN, OSBPL1A, P4HA1, PACRG, PACS1, PAIP1, PARVB, PBXIP1, PCBP1, PCMTD1, PDE1C, PDZD8, PEDS1, PFKP, PGAM1, PGAP6, PGK1, PGP, PGRMC2, PHACTR3, PHB1, PHLDA1, PHLDB2, PHYH, PIM3, PINK1, PIP4P2, PKM, PKP2, PLAAT4, PLCB4, PLCG2, PLEKHB2, PLEKHF2, PLEKHJ1, PLK2, PNMA6A, PNPLA8, PPARGC1A, PPDPF, PPIA, PPP1R12B, PPP1R14B, PRDX2, PRKAA2, PRKAG2, PRKX, PROX1, PRRC2B, PRXL2A, PSAP, PSD3, PSEN2, PSMB8, PSMB9, PSMG1, PTAR1, PTGER3, PTGS2, PTPN21, PTPRE, PTPRJ, PYGB, QPCT, QSOX1, RAB11FIP1, RAB11FIP4, RAB3IP, RAB40B, RAD23B, RALA, RALGAPA2, RAMP2, RARRES2, RASD1, RASEF, RASSF6, RBL2, RBP1, RBPJ, RCAN2, REPIN1, RERE, RERG, RETREG1, RFK, RHEB, RHOU, RNF152, ROCK1, RPA2, RRAGD, RSRC2, RUNX2, RWDD4, RXYLT1, SAT2, SAV1, SC5D, SCARB2, SCD, SCG2, SCIN, SCN9A, SCNN1A, SCNN1B, SCNN1G, SCUBE2, SDC2, SDC4, SDCBP2, SEC11C, SEC14L1, SEL1L, SELENOK, SEMA3C, SERPINB9, SFTPB, SH2D4A, SH3BP4, SHISA8, SHROOM3, SHTN1, SIGIRR, SINHCAF, SIRT2, SKAP1, SLC12A2, SLC14A1, SLC16A3, SLC25A11, SLC25A4, SLC25A5, SLC29A1, SLC2A1, SLC2A12, SLC35F3, SLC38A1, SLC3A2, SLC43A2, SLC4A11, SLC9A2, SMCHD1, SMIM10L1, SMIM24, SMIM5, SMS, SNRNP27, SNTB1, SNX9, SOCS1, SOS1, SOWAHC, SOX4, SOX9, SPAG9, SPIRE1, SPOCK1, SPOPL, SPTBN1, SQLE, SRARP, SRGAP1, ST14, ST3GAL5, STAC2, STAP1, STAT1, STIP1, STK39, STMN1, SUB1, SUCO, SUGT1, SUSD3, SVIP, SYCE1L, SYNE2, SYT17, TACC2, TANC2, TAOK1, TAP1, TBC1D1, TBC1D14, TBC1D4, TDRD3, TFCP2L1, TFG, TFPI, THBS1, THEMIS2, TIMP2, TIMP3, TLE1, TLE4, TM4SF1, TMEM141, TMEM171, TMEM38A, TMEM51, TMEM61, TMEM87A, TMF1, TMPRSS11E, TMPRSS13, TMPRSS3, TMSB10, TMSB4X, TMTC3, TNFRSF12A, TOM1, TP53BP2, TP53I11, TPD52, TPI1, TPM1, TRAPPC4, TRIM47, TRIM8, TSG101, TSPAN5, TTC39B, TTC39C, TUBB2B, TUSC3, UBE2B, UBE2M, UGP2, ULK1, UNC5B, UPP1, UQCRB, UQCRFS1, USP53, VAPA, VDAC1, VDAC2, VEGFA, VEGFB, VGLL4, VKORC1L1, WASHC3, WBP2, WDR1, WDR45B, WLS, WSB1, WWC1, WWTR1, XRCC5, YAF2, YES1, YWHAE, YWHAQ, ZBTB10, ZBTB20, ZFAND5, ZFAND6, ZFHX3, ZMIZ1, ZNF292, ZNF503, ZNF652

Column: jciinsight-7-159832-s066.xlsx-cl_11_ciliated-Unnamed_0
Caption: Supplemental table 3
Genes (499): ABCA13, ACADM, ACAT1, ACTR6, ADSS2, AGR3, AK7, AKAP14, AKR7A2, ALDH1L1, ALDH3B1, ANKRD54, ANKRD65, ANKRD66, ANKUB1, ANXA7, AP2B1, APOD, APPL2, ARFIP2, ARHGAP18, ARL3, ARMC3, ATP5F1E, ATP5IF1, ATP5ME, ATP5MF, ATP5MG, ATP5MK, ATP6V1D, B9D1, BAD, BAIAP2L1, BANF1, BASP1, BBIP1, BBOF1, BCL2L1, BDH1, BOLA3, BTBD3, BUD23, BUD31, C11orf97, C12orf75, C20orf96, C22orf15, C6orf118, CABCOCO1, CALM1, CALM2, CALM3, CAPS, CAPSL, CARS1, CAT, CATSPERD, CC2D2A, CCDC125, CCDC146, CCDC17, CCDC170, CCDC181, CCDC190, CCDC39, CCDC74A, CCDC78, CCDC82, CCN2, CD164, CD24, CD2BP2, CD59, CDC16, CDC42, CDHR3, CES1, CETN2, CFAP126, CFAP144, CFAP184, CFAP20, CFAP210, CFAP221, CFAP251, CFAP263, CFAP276, CFAP298, CFAP300, CFAP410, CFAP43, CFAP44, CFAP45, CFAP52, CFAP53, CFAP73, CFAP90, CFAP95, CFDP1, CHCHD1, CHCHD5, CHCHD6, CHLSN, CHMP2A, CHMP5, CHST9, CIAO2B, CIB1, CIBAR2, CIMAP1B, CIMAP3, CIMIP1, CIPC, CIRSR, CITED4, CKB, CLIC6, CLMN, CLTA, CLXN, CMPK1, COA3, COMMD8, COPRS, COX14, COX17, CREM, CRIP1, CSTPP1, CTXN1, CYB5A, CYP4B1, CYSTM1, CYTH2, DALRD3, DAPP1, DAW1, DCTN3, DHX30, DHX40, DIAPH2, DNAAF1, DNAAF11, DNAAF4, DNAAF6, DNAH12, DNAH5, DNAH6, DNAH9, DNAI3, DNAI4, DNAI7, DNAJA4, DNAJB6, DNAL1, DNALI1, DNPH1, DPCD, DPY30, DRC1, DRC10, DRC12, DRC2, DRC3, DRC8, DRC9, DSTN, DTHD1, DUSP14, DYDC2, DYNLL1, DYNLRB1, DYNLRB2, DYNLT1, DYNLT2B, DYNLT4, DZIP3, EBNA1BP2, ECI2, ECRG4, EFCAB10, EFHB, EFHC1, EFHD2, EIPR1, ELOB, ENAH, ENKUR, EPPIN, ERCC1, ERGIC3, ERICH3, EVI5, EZR, FABP6, FAIM, FAM216B, FAM229B, FAM81B, FANK1, FGGY, FHAD1, FILIP1, FIS1, FOXJ1, FTH1, GABARAPL2, GADD45GIP1, GAPVD1, GBP1, GCLM, GET1, GFER, GFM2, GLIPR2, GNA11, GON7, GPX4, GSTA1, GSTA2, GSTP1, GTF2A2, GTF2H5, GTF3A, GUK1, H2AJ, HAGH, HAGHL, HDGF, HIBADH, HINT2, HIPK1, HLA-DPA1, HMGN2, HMGN3, HNRNPF, HOATZ, HSBP1, HSP90AA1, HSPA8, HSPE1, HYDIN, IDH2, IFT20, IFT22, IFT25, IFT54, IFT57, IFTAP, IGFBP7, IK, IL20RA, ISCA1, ISCA2, ISCU, JOSD2, KIF21A, KIF2A, KIF9, KIFAP3, KPNA3, LAMTOR2, LAP3, LDLRAD1, LGALS3, LIAT1, LIMS1, LRRC10B, LRRC23, LRRC46, LRRIQ1, LRTOMT, LSM4, LXN, LYRM2, MAP1LC3A, MAP3K19, MDM2, MEAF6, MED31, METRN, MGLL, MGMT, MICOS10, MICOS13, MID1IP1, MLF1, MMP24OS, MNS1, MORF4L1, MORF4L2, MORN2, MORN5, MPC1, MPC2, MS4A8, MSH3, MTIF3, MTURN, MUC15, MYG1, NAA20, NAA38, NANS, NAP1L1, NARS1, NDUFA2, NDUFA3, NDUFA7, NDUFAB1, NDUFAF3, NDUFB2, NDUFB3, NDUFC1, NDUFS3, NEDD4L, NEK1, NEK10, NELFE, NFX1, NIPSNAP2, NME5, NPHP1, NQO1, NUCB2, NUDC, NUDCD2, OAZ2, OCEL1, ODAD2, ODAD4, OFD1, OMG, OSCP1, P4HTM, PACRG, PAIP2, PAPOLA, PARK7, PCM1, PDCD6, PEBP1, PEX39, PFDN5, PFN2, PIERCE1, PIH1D2, PIN1, PKIG, PLAAT4, PLAC8, POLD2, POLR2I, PPID, PPIL6, PPP1R42, PPP1R7, PPP2CB, PPP4R3B, PRDX1, PRDX3, PRDX5, PRKAR1A, PRR13, PRR15, PSCA, PSENEN, PSMA5, PSMB5, PWWP2B, RAB11A, RAB11FIP1, RABGAP1L, RBM43, RBX1, RCAN3, REC8, RFX2, RIBC1, RIIAD1, ROMO1, ROPN1L, RPP38, RRAD, RSPH1, RSPH4A, RSPH9, RUVBL1, RUVBL2, S100A10, S100A11, SAP18, SAXO2, SCAND1, SCOC, SDHC, SECISBP2L, SELENOH, SERF2, SERPINB6, SLAIN2, SLC25A4, SLC44A4, SMAP2, SMDT1, SMIM14, SMIM19, SMIM22, SNRNP25, SNTN, SNX3, SOD1, SPA17, SPACA9, SPAG1, SPAG16, SPAG17, SPAG6, SPATA17, SPATA18, SPATA33, SPEF1, SPEF2, SPMIP6, SRP9, SSB, ST6GALNAC6, STK33, STMND1, STOML3, STRBP, STYXL1, SURF2, SYNE1, TAGLN2, TCEA2, TCEAL3, TCP1, TEKT1, TEX26, TEX9, TIPE1, TJP3, TMC5, TMEM14B, TMEM190, TMEM231, TMF1, TMT1A, TPGS2, TPPP3, TSGA10, TSPAN1, TSPAN19, TSPAN6, TTC29, TTC5, TTC9, TUBA1A, TUBA4B, TUBB2A, TUBB4B, TUBGCP2, TUSC2, TUSC3, TWF1, TXN, TXNRD1, UBAC1, UBALD2, UBB, UBE2H, UBE2L3, UBL3, UBXN10, UBXN11, UCP2, UFC1, UGDH, UQCR10, UQCR11, VDAC3, VIM, VPS35, VRK3, VWA3B, WDR13, WDR38, WDR54, XPNPEP3, YPEL5, ZBBX, ZCRB1, ZMAT2, ZMYND10, ZNF106, ZNF487, ZNF664, ZNHIT1

Column: jciinsight-7-159832-s066.xlsx-cl_12_early_ciliated-Unnamed_0
Caption: Supplemental table 3
Genes (818): ABCA13, ABHD12B, ACADVL, ACP1, ACSL3, ACTL6A, ACTN1, ACTR6, ACYP1, ADAM15, ADGB, ADGRE5, AGO2, AGPAT2, AGR3, AGTRAP, AHI1, AHSA1, AK1, AK6, AK7, AK9, AKAP14, AKAP9, AKR7A2, ALCAM, ALDOA, ALMS1, ALYREF, ANKMY1, ANKRD28, ANKRD36, ANKRD36B, ANKRD36C, ANKRD37, ANKRD42, ANKRD54, ANLN, ANP32E, AP2B1, ARL6, ARMC3, ARMC9, ASAP2, ATP5IF1, ATP5MK, ATXN2, AURKAIP1, AZU1, B9D1, B9D2, BAG2, BBIP1, BBOF1, BCL2L12, BCLAF1, BCO2, BPIFA1, BPIFB1, BRCA1, BRCA2, BRI3BP, BSPRY, BTG3, BUB1, BUD23, BUD31, C11orf16, C11orf97, C12orf75, C20orf96, C21orf58, C22orf15, C6orf118, C7orf57, CABCOCO1, CADM1, CALM1, CALM2, CALM3, CAMSAP1, CAPRIN1, CAPS, CAPSL, CARHSP1, CASP3, CATIP, CBX5, CBY1, CC2D2A, CCDC138, CCDC14, CCDC146, CCDC15, CCDC157, CCDC170, CCDC171, CCDC18, CCDC180, CCDC181, CCDC190, CCDC191, CCDC30, CCDC34, CCDC39, CCDC40, CCDC74A, CCDC74B, CCDC78, CCDC88C, CCNA1, CCNB1, CCNB2, CCNO, CCP110, CCT2, CCT3, CCT5, CCT6A, CCT7, CD24, CDC20, CDC20B, CDHR4, CDK1, CDK2AP2, CDK7, CDKN1A, CDKN1C, CDKN2A, CDKN2D, CDS1, CDT1, CENPF, CENPH, CENPK, CENPM, CENPU, CENPW, CEP112, CEP120, CEP126, CEP128, CEP135, CEP152, CEP162, CEP164, CEP170, CEP295, CEP350, CEP41, CEP43, CEP78, CEP83, CEP89, CEP95, CEP97, CETN2, CFAP119, CFAP126, CFAP144, CFAP157, CFAP184, CFAP20, CFAP20DC, CFAP210, CFAP221, CFAP251, CFAP263, CFAP276, CFAP298, CFAP300, CFAP36, CFAP410, CFAP43, CFAP44, CFAP45, CFAP46, CFAP47, CFAP53, CFAP54, CFAP57, CFAP69, CFAP70, CFAP73, CFAP74, CFAP90, CFAP91, CFAP95, CHAF1A, CHAF1B, CHCHD2, CHCHD5, CHD4, CHORDC1, CIAO2B, CIBAR1, CIBAR2, CIMAP1B, CIMAP3, CIMIP1, CISD2, CKAP5, CKB, CKLF, CKS1B, CKS2, CLDN3, CLMN, CLXN, CNOT10, CNTLN, CNTRL, COA1, COG7, COMMD4, COPRS, COQ4, COX17, COX20, COX6C, COX7A2, COXFA4L3, CPAP, CPLANE1, CRACDL, CRIP1, CRIP2, CSPP1, CTXN1, CXXC5, CYTH2, DAW1, DBF4, DCDC1, DDAH1, DDX39A, DEPDC1, DERL3, DEUP1, DGCR6, DHFR, DIXDC1, DLEC1, DLGAP5, DNAAF1, DNAAF10, DNAAF11, DNAAF3, DNAAF4, DNAAF5, DNAH10, DNAH11, DNAH12, DNAH3, DNAH5, DNAH6, DNAH7, DNAH9, DNAI3, DNAI4, DNAI7, DNAJA1, DNAJA4, DNAJB13, DNAJB6, DNAJC10, DNAL1, DNALI1, DNMT1, DPCD, DPY19L1, DPY30, DRC1, DRC10, DRC11, DRC2, DRC3, DRC4, DRC8, DRC9, DSTN, DUSP18, DYDC1, DYDC2, DYNC1LI1, DYNC2H1, DYNC2I1, DYNC2I2, DYNC2LI1, DYNLL1, DYNLRB2, DYNLT1, DYNLT2B, DYNLT4, E2F7, E2F8, EBNA1BP2, ECT2, EFCAB10, EFCAB11, EFCAB12, EFHC1, EIF2S2, EIF4G3, EIF5A, EMC4, EMC9, EML1, ENDOG, ENKUR, ENO1, ENOSF1, EPB41L4B, EPCAM, EPPIN, ERCC1, ERH, ERICH2, EVL, EWSR1, EZH2, EZR, FAIM, FAM111B, FAM161A, FAM216A, FAM221A, FAM227A, FAM229B, FAM81B, FANCI, FANK1, FBXO36, FBXW9, FGFBP1, FOXJ1, FOXN4, FOXP1, FUZ, G2E3, GALNT1, GALNT3, GAR1, GCLM, GFM2, GGH, GMPPB, GON7, GSKIP, GSPT1, GSTP1, GTF2A2, H1-2, H2AC6, H2AJ, H2AZ1, H2AZ2, H2BC11, HACD3, HAGH, HAGHL, HEATR5A, HECTD1, HELLS, HES2, HES6, HIPK1, HMGB3, HMGN2, HNRNPAB, HNRNPF, HNRNPM, HOATZ, HSBP1, HSP90AA1, HSPA4L, HSPA8, HSPBP1, HSPD1, HSPE1, HSPH1, HYDIN, HYLS1, IDH2, IDI1, IFT122, IFT22, IFT27, IFT38, IFT43, IFT52, IFT54, IFT56, IFT57, IFT74, IFT81, IFT88, IFTAP, IK, IL5RA, ILF2, INSIG1, IQCC, IQCE, IQCK, IQUB, ISCA2, ISOC2, ISYNA1, ITGB3BP, KANK2, KATNAL2, KATNIP, KCNK1, KDM1A, KDM1B, KDM5B, KHDRBS1, KHDRBS3, KIAA0586, KIF19, KIF20B, KIF23, KIF24, KIF27, KIF3A, KIF3B, KIF5B, KIF9, KLHDC9, KNL1, KPNA2, LCA5, LCA5L, LCN2, LDLRAD1, LIAT1, LIG1, LIMS1, LKAAEAR1, LMLN, LRR1, LRRC10B, LRRC23, LRRC26, LRRC34, LRRC46, LRRC49, LRRC73, LRRCC1, LRRIQ1, LRWD1, LSG1, LSM3, LSM5, LYAR, LYPD2, LYZ, LZTFL1, MACROH2A1, MAD2L1, MAK, MAL2, MAP1A, MAP3K19, MAP7D3, MAP9, MAPDA, MAPK15, MARCKS, MARCKSL1, MAZ, MBD4, MCAT, MCIDAS, MCM7, MCUR1, MDM2, MEA1, MEAF6, MED25, MED31, MELK, MFSD6, MGMT, MICOS10, MIF, MINDY4, MIPEP, MIS18A, MIS18BP1, MKKS, MLF1, MNS1, MOK, MORF4L2, MORN2, MSLN, MT2A, MT3, MTCH2, MTFP1, MUC1, MUC12, MUC16, MYB, MYCBP, MYCL, MYH10, MYO5B, MYO5C, MZT2A, NAA20, NAA38, NANS, NAP1L1, NCF2, NDUFAF3, NEK10, NEK11, NEK2, NEK5, NELFE, NETO2, NEURL1B, NFE2L2, NFKBIZ, NICOL1, NME5, NME7, NOP56, NPHP1, NPM1, NQO1, NSD2, NT5E, NUCB2, NUDC, NUDT1, NUF2, OAT, ODAD1, ODAD4, ODF2, ODF2L, OFD1, ORAI2, OSCP1, OTUD1, OTUD4, OTUD7B, OVOL2, P4HTM, PAQR4, PARK7, PCM1, PCNT, PCNX4, PDK4, PFDN6, PGM2L1, PGP, PHF10, PHF7, PHIP, PHTF1, PIBF1, PIERCE1, PIGR, PIH1D2, PILRB, PIN1, PITPNM1, PKIG, PLCE1, PLEKHB2, PLK4, PLOD2, PLPPR3, PNMA1, PNPT1, POC1A, POGLUT3, POLD2, POLD3, POLR2I, PPIF, PPIL6, PPM1G, PPP1R2, PPP1R42, PRADC1, PRPS2, PRRT2, PSENEN, PSIP1, PSMA4, PSMB5, PSMB7, PSMC3, PSMD14, PSMD2, PSME2, PSPC1, PTGES3, PTMA, PTRH1, PTTG1, PYGL, RAB11A, RAB11FIP1, RAB36, RABL6, RAMP1, RAN, RANBP1, RANBP9, RB1, RB1CC1, RBBP7, RBM47, RCC2, REC8, REPIN1, REV3L, RFC4, RFX2, RFX3, RGCC, RHEB, RIBC1, RIBC2, RMI1, RNASE1, RNASEH2A, RNF181, RNF6, ROPN1L, RPA3, RPGR, RPGRIP1L, RPN1, RRAD, RRM2, RSPH1, RSPH3, RSPH4A, RSPH9, RSRC1, RUVBL1, RUVBL2, S100A10, SAMD15, SANBR, SASS6, SAXO2, SAXO6, SCAND1, SCCPDH, SDHA, SELENOH, SEPHS1, SFMBT1, SGO2, SHISA8, SKA3, SLC25A4, SLC4A8, SLF1, SLFN11, SMARCC1, SMC1A, SMC4, SMC5, SMIM14, SMIM22, SMPD2, SNAPC1, SNRPA1, SNRPC, SNRPD1, SNRPE, SNRPF, SNRPG, SNTN, SOX4, SPA17, SPACA9, SPAG1, SPAG16, SPAG17, SPAG6, SPAG8, SPATA17, SPATA18, SPATA33, SPATA6, SPATS2, SPCS1, SPEF1, SPEF2, SPMIP6, SPPL2B, SPTBN1, SQLE, SSB, SSBP4, SSRP1, STIL, STIP1, STK33, STMN1, STMND1, STOML2, STOX1, STRBP, SUGP2, SUGT1, SUZ12, SYT5, TACC1, TACC3, TAF9, TAGLN2, TBC1D15, TCEANC2, TCHH, TCP1, TCTN1, TEKT1, TEKT2, TEKT4, TESMIN, TEX30, TEX9, THOC7, TIPE1, TJP2, TJP3, TM7SF3, TMEM106C, TMEM107, TMEM14B, TMEM160, TMEM231, TMEM232, TMEM238, TMEM67, TMF1, TMPO, TOP2A, TP53BP1, TPGS2, TPP2, TPPP3, TPR, TPX2, TRIM28, TSGA10, TSNAXIP1, TSPAN2, TTC12, TTC21A, TTLL10, TTLL5, TTLL7, TUBA1A, TUBA1B, TUBA4B, TUBB, TUBB4B, TUBG1, TULP3, TXN, TXNRD1, TYMS, UBAC1, UBB, UBE2A, UBE2M, UBE2S, UBE2T, UBXN10, UBXN11, UCP2, UFC1, ULK4, UQCRFS1, USP13, UTRN, VDAC3, VRK1, VRK3, WBP11, WDR13, WDR38, WDR49, WDR54, WDR73, WDR90, WFDC6, XPNPEP3, XPO1, XRCC1, YPEL1, YWHAE, YWHAH, ZBBX, ZBTB21, ZDHHC1, ZDHHC24, ZMYND10, ZNF440, ZNF487, ZNHIT1, ZNHIT2, ZNRD2
